Source: Rummagene, which extracts columns of genes from supplementary tables. Genes are given as human symbols even where the study used another organism, and not in the table's order.

Genes (19): SPRED1 CLDN7 ADRB1 G6PC2 COMMD7 ADM KLHL29 MLXIPL ESR1 LCORL IGF1R EPAS1 TBX15 HMGA2 ANK1 PTCH1 ADCY5 MAFB CDKAL1
Column: fendo-14-1140499.pdf-0-Gene

Paper: PMC10282929
